Gene lists read by software from the paper's tables and supplementary files (Rummagene). Names were converted to human gene symbols, whatever the organism studied; row order is not kept.

Genes (18): ARID1A BTLA CBLB CD5 CDKN1B DGKA DGKZ ELOB HAVCR2 LAG3 LCP2 MEF2D RASA2 SOCS1 STAT6 TMEM222 TNFRSF9 VSIR
Column: 41592_2023_2017_MOESM14_ESM.xlsx-Extended_Data_Fig_7c_T_cells-Perturbation
Caption: **Source data**  Statistical source data

Genes (1458): ABI3 ABLIM1 ABRACL ACAP1 ACP5 ACTB ACTG1 ACTN1 ACTR1B ACTR3 ADA ADD3 ADGRE5 ADK AGFG1 AGK AHI1 AIF1 AKR1A1 AKR1B1 ALDOA ALDOC ALOX5AP ANAPC11 ANAPC15 ANAPC16 ANK3 ANP32B ANP32E ANTKMT ANXA1 ANXA2 ANXA2R ANXA5 ANXA6 AP2M1 AP2S1 APEX1 APOBEC3C APRT AQP3 ARF6 ARHGAP10 ARHGAP11A ARHGAP25 ARHGAP45 ARHGDIB ARID5A ARID5B ARL16 ARL2 ARL3 ARL4C ARL6IP1 ARLN ARMH1 ARPC1B ARPC2 ARPC3 ARPC4 ARPC5 ARRB2 ASB2 ASF1B ASPM ATAD2 ATAD5 ATF4 ATOX1 ATP1A1 ATP2B1 ATP5F1C ATP5F1E ATP5IF1 ATP5MC1 ATP5MC2 ATP5MC3 ATP5MF ATP5MG ATP5MK ATP5PD ATP5PF ATP5PO ATP6V0E1 ATP6V1G1 AURKA AURKB B2M B4GALT1 BABAM1 BANF1 BARD1 BATF BATF3 BAX BBC3 BBLN BCL2 BCL2L1 BCL2L12 BCL9L BEX2 BEX3 BHLHE40 BID BIN1 BIN2 BIRC3 BIRC5 BLOC1S1 BLVRA BLVRB BNIP3 BNIP3L BRCA1 BRCA2 BRD8 BRK1 BST2 BTF3 BTG1 BTG2 BTG3 BUB1 BUB1B BUB3 BZW1 C12orf57 C12orf75 C16orf54 C19orf53 C1QBP C1orf162 C1orf56 C20orf204 C21orf58 C6orf62 C9orf78 CALHM2 CALM1 CALM2 CALM3 CALR CAMK1 CAMK4 CAP1 CAPG CAPN2 CAPZA1 CAPZB CARD19 CARHSP1 CARS1 CAST CAVIN3 CBLL1 CBR3 CBX1 CBX5 CBX6 CCDC107 CCDC141 CCDC167 CCDC18 CCDC28B CCDC34 CCDC50 CCDC6 CCDC69 CCDC85B CCDC86 CCL1 CCL3 CCL3L3 CCL4 CCL4L2 CCL5 CCNA2 CCNB1 CCNB2 CCND2 CCND3 CCNF CCR7 CCT8 CCZ1 CCZ1B CD164 CD2 CD226 CD247 CD27 CD38 CD3D CD3G CD44 CD47 CD48 CD52 CD53 CD55 CD59 CD63 CD7 CD70 CD74 CD79A CD82 CD8A CD8B CD9 CD96 CD99 CDC20 CDC25B CDC27 CDC42 CDC42EP3 CDC42SE1 CDCA2 CDCA3 CDCA4 CDCA5 CDCA7 CDCA8 CDIP1 CDK1 CDK2AP2 CDK5RAP2 CDK6 CDKN2C CDKN2D CDKN3 CDT1 CEBPD CEMIP2 CENPA CENPE CENPF CENPH CENPK CENPL CENPM CENPN CENPU CENPV CEP135 CEP152 CEP55 CEP78 CFL1 CFLAR CHCHD10 CHCHD2 CHD3 CHMP4B CHMP7 CHST12 CIAO2B CIB1 CIP2A CIRBP CISH CITED2 CKAP2 CKAP2L CKAP5 CKLF CKS1B CKS2 CLDND1 CLEC2B CLIC1 CLIC3 CLK3 CLMB CLSPN CMC1 CMSS1 CMTM3 CMTM6 CMTM7 CNN2 CNOT9 CNTRL COL6A2 COMMD8 COPE CORO1A CORO1B COTL1 COX17 COX4I1 COX5A COX6A1 COX6B1 COX6C COX7A2 COX7A2L COX7B COX7C COX8A COXFA4 CPM CPNE1 CPNE2 CRBN CREM CRTAM CSF2 CSGALNACT1 CSTB CTCF CTLA4 CTNNB1 CTSC CTSD CTSW CUTA CXCL10 CXCR3 CXCR4 CYB5A CYBA CYLD CYP1B1 CYTH1 DARS1 DBF4 DBI DCAF7 DCK DCP2 DCTN3 DCTPP1 DDB2 DDHD1 DDIT4 DDT DDX21 DDX24 DDX39A DDX5 DEK DENND10 DEPDC1 DEXI DGCR6L DGUOK DHCR7 DHFR DHRS3 DIAPH3 DLGAP5 DNAJA1 DNAJC9 DNMT1 DNMT3A DNPH1 DOK2 DPEP2 DPP4 DSTN DUSP10 DUSP2 DUSP4 DUT DYNC2I2 DYNLL1 DYRK2 E2F1 EBP ECHS1 EDF1 EED EEF1A1 EEF1B2 EEF1D EEF1E1 EIF1 EIF2S3 EIF3A EIF3E EIF3K EIF3L EIF4A2 EIF5A EIF5AL1 ELF1 ELOB EMB EMC9 EMP3 ENO1 ENSA ENTPD1 ENY2 EPB41 EPB41L2 EPHX2 ERG28 ERO1A ERP29 ESCO2 ESD ESYT1 ETFB ETS1 EVA1B EVI2B EVL EXOC2 EZH2 EZR FABP5 FADS1 FADS2 FAM107B FAM111A FAM162A FAM3C FAM89B FANCD2 FANCI FAU FBXO5 FCER1G FCMR FDFT1 FDPS FDX1 FDXR FEN1 FGFBP2 FGFR1 FIBP FKBP11 FKBP1A FKBP2 FKBP4 FKBP5 FKBP8 FLNA FLOT1 FLT3LG FOXP1 FTH1 FTL FUOM FURIN FUT7 FUT8 FXN FXYD5 FYB1 FYN G2E3 GADD45A GALM GALNT2 GAPDH GATA3 GBP2 GBP4 GBP5 GCAT GCHFR GGH GIMAP1 GIMAP2 GIMAP4 GIMAP7 GINS2 GLO1 GLRX GLUL GMFG GNAI2 GNG5 GNL3 GNLY GNPTAB GPATCH4 GPI GPR155 GPR183 GPR65 GPR68 GPRIN3 GPSM3 GPX1 GPX4 GRAMD1A GRAP2 GRB2 GRHPR GRK6 GSTK1 GSTP1 GTF2H2 GTF2I GTF3A GTSE1 GUK1 GZMA GZMB GZMH GZMK H1-10 H1-2 H1-3 H1-4 H1-5 H2AC20 H2AX H2AZ1 H2AZ2 H3-3A H3-3B H4C3 HACD1 HAGHL HAPLN3 HAUS8 HAVCR2 HCST HDAC7 HDGFL3 HELLS HERPUD1 HIF1A HILPDA HINT1 HIRIP3 HJURP HLA-A HLA-B HLA-C HLA-DMA HLA-DMB HLA-DPA1 HLA-DPB1 HLA-DQA1 HLA-DQB1 HLA-DRA HLA-DRB1 HLA-DRB5 HLA-E HLA-F HMGA1 HMGB1 HMGB2 HMGB3 HMGCS1 HMGN1 HMGN2 HMGN3 HMMR HMOX2 HNRNPA1 HNRNPA2B1 HNRNPA3 HNRNPC HNRNPD HNRNPF HNRNPH1 HNRNPK HNRNPLL HNRNPM HNRNPU HOPX HP1BP3 HPGD HRH2 HSD17B11 HSH2D HSP90AA1 HSP90AB1 HSP90B1 HSPA5 HSPB1 HSPD1 HSPE1 HTRA2 HVCN1 HYCC1 ICAM2 ICOS ID2 ID3 IDH2 IER2 IER3 IER5 IFI16 IFI27L1 IFI27L2 IFITM2 IFNAR2 IFNG IGFBP4 IKZF3 IL10RA IL17RA IL21R IL27RA IL2RA IL2RB IL2RG IL32 IL4R IL6ST IL7R IMPDH2 INPP4B INPP5F INSIG1 INSIG2 IPCEF1 IQGAP2 IRAG2 IRF1 IRF2BP2 IRF4 ISCU ISG15 ISG20 ITGA1 ITGA4 ITGAE ITGAL ITGB1 ITGB2 ITGB7 ITK ITM2A ITM2B ITM2C ITPA ITPR1 IVNS1ABP JAK1 JAKMIP1 JAML JPT1 JUN JUNB JUND KCNN4 KDSR KIAA0040 KIF11 KIF14 KIF15 KIF20B KIF21A KIF22 KIF23 KIF2A KIF2C KIF3B KIF4A KIF5B KIFC1 KLF13 KLF2 KLF3 KLRB1 KLRC2 KLRC4 KLRD1 KNL1 KNSTRN KPNA2 KRAS KRT10 KRT7 LACTB LAG3 LAGE3 LAIR1 LAMTOR2 LAMTOR4 LAPTM5 LAT LBH LBR LCK LCP1 LCP2 LDHA LDHB LDLRAD4 LDLRAP1 LEPROTL1 LGALS1 LGALS3 LGALS9 LIG1 LIMD2 LITAF LMNA LMNB1 LMNB2 LRR1 LRRC75A LRRCC1 LRRFIP1 LSM3 LSM4 LSM5 LSM7 LSP1 LST1 LTB LY6E LYAR LYSMD2 LYST MACROH2A1 MAD1L1 MAD2L1 MAD2L2 MAF MAGEF1 MAL MANF MAP2K2 MAP2K3 MAP3K8 MAP4K1 MAP7D1 MAPKAP1 MBNL1 MBP MCL1 MCM7 MCUB MDFIC MDH1 MDM4 MED15 METTL8 MFNG MGST3 MICAL2 MICOS10 MID1IP1 MIDEAS MIF MIS18A MIS18BP1 MKI67 MMAB MND1 MORF4L2 MPRIP MPST MRPL11 MRPL14 MRPL3 MRPL51 MRTO4 MSI2 MSN MT1E MT1F MT1X MT2A MTERF4 MTHFD2 MVP MXD3 MYB MYBL2 MYC MYDGF MYH9 MYL12A MYL12B MYL5 MYL6 MYL6B MYO1F MYO1G NACA NAMPT NAP1L1 NAP1L4 NAPRT NARF NCALD NCAPD2 NCAPD3 NCAPG NCAPG2 NCAPH NCAPH2 NCF4 NCOA1 NCR3 NDC80 NDFIP1 NDFIP2 NDUFA12 NDUFA2 NDUFA6 NDUFAF3 NDUFAF8 NDUFB2 NDUFB6 NDUFB7 NDUFB8 NDUFB9 NDUFC1 NDUFS5 NDUFS6 NDUFV2 NEDD8 NEK1 NFE2L3 NFKB2 NFKBIA NFKBIE NHERF1 NIBAN1 NINJ1 NKG7 NME4 NME7 NMRK1 NMT2 NOB1 NOLC1 NOP10 NOP16 NOP53 NOP56 NOSIP NPC2 NPM1 NPM3 NR3C1 NSA2 NSD2 NSMCE1 NTPCR NUCB2 NUCKS1 NUCLEOLIN NUDT1 NUDT2 NUF2 NUSAP1 NUTF2 OAZ1 OCIAD2 ODC1 OPTN ORAI2 ORC6 OSBPL8 OSM OST4 OSTF1 OXLD1 P2RY8 PABPC1 PAICS PARK7 PARPBP PARVG PASK PAXX PBK PBXIP1 PCBP1 PCED1B PCLAF PCNA PCNT PDCD4 PDE6G PDLIM2 PEBP1 PFDN5 PFKP PFN1 PGAM1 PGK1 PGM1 PGM2L1 PHACTR2 PHF19 PHF6 PHGDH PHKG1 PHLDA1 PHPT1 PIF1 PIK3IP1 PIM1 PIM2 PIM3 PIP4K2A PITPNC1 PKM PLAC8 PLEKHO1 PLGRKT PLIN2 PLIN3 PLK1 PLK3 PLP2 PMAIP1 PNRC1 PNRC2 POLE4 POLR2K POLR2L POU2F2 PPA1 PPAN PPDPF PPFIBP1 PPIA PPIB PPP1CA PPP1CB PPP1CC PPP1R14B PPP1R18 PPP1R2 PPP2R5C PRC1 PRDM1 PRDX1 PRDX2 PRDX3 PRDX4 PRF1 PRKCB PRKX PRMT1 PRMT2 PRR11 PRR13 PRR5 PRXL2A PSAT1 PSIP1 PSMA2 PSMA4 PSMA5 PSMA7 PSMB1 PSMB2 PSMB6 PSMB8 PSMB9 PSMD7 PSMD8 PSME1 PSME2 PTGER2 PTGER4 PTMA PTMS PTP4A2 PTPN22 PTPN6 PTPN7 PTPRN2 PTTG1 PXMP2 PYCARD PYHIN1 QRSL1 RAB11FIP1 RAB29 RAB33A RAB37 RAB38 RAC2 RACGAP1 RACK1 RAD21 RAD51AP1 RALY RAMP1 RAN RASA3 RASGRP2 RASSF3 RBL2 RBM17 RBM3 RBMS1 RBPJ RCBTB2 RDX REEP4 REEP5 REG4 REL RELB RESF1 REXO2 RFLNB RFTN1 RFX5 RGCC RGL4 RGS1 RGS10 RGS14 RGS19 RHNO1 RHOC RHOF RHOH RILPL2 RIN3 RIPOR2 RMI2 RNASEH2A RNASEH2B RNASEH2C RNF125 RNF149 RNF157 RNF167 RNF187 RNF19A RNF213 RNF5 RORA RPA3 RPL10 RPL10A RPL11 RPL12 RPL13 RPL13A RPL14 RPL15 RPL17 RPL18 RPL18A RPL19 RPL21 RPL22 RPL22L1 RPL23 RPL23A RPL24 RPL26 RPL27 RPL27A RPL28 RPL29 RPL3 RPL30 RPL31 RPL32 RPL34 RPL35 RPL35A RPL36 RPL36A RPL36AL RPL37 RPL37A RPL38 RPL39 RPL39L RPL4 RPL41 RPL5 RPL6 RPL7 RPL7A RPL8 RPL9 RPLP0 RPLP1 RPLP2 RPS10 RPS11 RPS12 RPS13 RPS14 RPS15 RPS15A RPS16 RPS17 RPS18 RPS19 RPS19BP1 RPS2 RPS20 RPS21 RPS23 RPS24 RPS25 RPS26 RPS27 RPS27A RPS27L RPS28 RPS29 RPS3A RPS4X RPS5 RPS6 RPS7 RPS8 RPS9 RPSA RRAS2 RRM1 RRM2 RRP1B RRP7A RRS1 RSL1D1 RSL24D1 RUNX3 RYBP S100A10 S100A11 S100A4 S100A6 S1PR1 S1PR4 SAC3D1 SAE1 SAMD3 SAMHD1 SAMSN1 SAP30 SARAF SATB1 SCD SCML4 SCRN2 SDF2L1 SEC11C SEC22B SEC61B SEC61G SELENOH SELENOW SELL SELPLG SEM1 SEPTIN11 SEPTIN6 SEPTIN7 SEPTIN9 SERF2 SERINC5 SERP1 SERPINB6 SERPINB9 SESN3 SET SF3B6 SFPQ SFT2D1 SFXN1 SGO1 SGO2 SH2D1A SH2D2A SH3BGRL3 SH3BP1 SH3BP5 SH3KBP1 SHCBP1 SIAH2 SIRAL2 SIRPG SIT1 SIVA1 SKA2 SKIL SKP1 SLA SLAMF1 SLAMF7 SLBP SLC16A3 SLC1A4 SLC1A5 SLC25A3 SLC25A46 SLC25A5 SLC25A6 SLC39A10 SLC3A2 SLC43A3 SLC4A7 SLC75A1 SLFN5 SLIRP SMAP2 SMARCA2 SMC1A SMC2 SMC3 SMC4 SMCHD1 SMCO4 SMDT1 SMS SNF8 SNRNP25 SNRPA SNRPB SNRPC SNRPD2 SNRPF SNRPG SNX10 SNX18 SNX20 SNX9 SOCS1 SOD1 SORL1 SOS1 SOX4 SP140 SPC25 SPDL1 SPINT2 SPN SPOCK2 SPTBN1 SQLE SQOR SQSTM1 SRGAP3 SRGN SRM SRP14 SRP9 SRRM2 SRSF2 SRSF3 SRSF7 SSB SSR2 SSR4 STAG3 STAM STAT1 STAT3 STK17A STK17B STK38 STK4 STMN1 STMN3 SUB1 SUMO1 SUN2 SUPT4H1 SUSD3 SYNE2 SYNGR2 SYNRG SYPL1 SYTL2 TACC3 TADA3 TAF7 TAGAP TAGLN2 TALDO1 TAP1 TARS3 TASL TBC1D10C TBC1D4 TBL1XR1 TC2N TCF19 TCF7 TCTN3 TECR TEDC1 TESC TEX264 TEX30 TFRC TGFB1 THEM4 THEMIS2 THOC3 THRAP3 TIAM1 TIFA TIGIT TIMD4 TIMM10 TIMM13 TIMM8B TIMP1 TIPE2 TK1 TKT TLE3 TLE5 TLK1 TLN1 TMA7 TMBIM6 TMEM106C TMEM120A TMEM120B TMEM123 TMEM14B TMEM204 TMEM230 TMEM243 TMEM59 TMEM63A TMEM71 TMIGD2 TMPO TMSB10 TMSB4X TMX4 TNFAIP8 TNFRSF18 TNFRSF1B TNFRSF4 TNFSF10 TNFSF14 TNIK TNIP1 TNIP2 TOMM40 TOMM7 TOP2A TOPBP1 TOX2 TPGS2 TPI1 TPM3 TPM4 TPP2 TPRG1 TPST2 TPT1 TPX2 TRABD TRABD2A TRADD TRAF1 TRAF3IP3 TRAF4 TRAPPC1 TRAT1 TRERF1 TRIAP1 TRIB2 TRIM14 TRIM59 TROAP TSPAN32 TSPAN5 TSPO TSPYL1 TTC39C TTF2 TTN TUBA1A TUBA1B TUBA1C TUBA4A TUBB TUBB4B TUBG1 TXK TXN TXNIP TYMS UBA52 UBALD2 UBASH3B UBB UBC UBE2C UBE2F UBE2M UBE2S UBE2T UBL5 UBXN1 UCP2 UGP2 UNC119 UPP1 UQCR10 UQCRH UQCRQ USP1 UTS2 VAMP5 VAMP8 VDAC1 VIM VOPP1 VPS29 VSIR WARS1 WDR1 WDR43 WDR54 WDR76 WSB1 WSB2 WTAP XAF1 XBP1 XCL1 XCL2 XRCC6 XRRA1 YBX1 YBX3 YEATS4 YPEL1 YWHAB YWHAE YWHAH YWHAQ YWHAZ ZBED2 ZBTB32 ZC3H12D ZC3H7A ZCRB1 ZDHHC12 ZFP36 ZFP36L1 ZFP36L2 ZNF281 ZNF292 ZNF581 ZNF593 ZNF706 ZWINT ZYX
Column: 41592_2023_2017_MOESM14_ESM.xlsx-Extended_Data_Fig_7c_T_cells-geneID
Caption: **Source data**  Statistical source data

Genes (7): ADNP ARID1B ASH1L CHD2 DYRK1A PTEN SETD5
Column: 41592_2023_2017_MOESM14_ESM.xlsx-Extended_Data_Fig_7d_LUHMES-Perturbation
Caption: **Source data**  Statistical source data

Genes (1330): ABHD6 ACAP3 ACAT2 ACOT7 ACTB ACTC1 ACTG1 ACTR10 ACTR6 ADAM11 ADARB1 ADH5 ADISSP ADPRHL1 AFAP1 AGAP1 AGPAT2 AGT AK1 AKAP12 AKAP9 AKR1B1 AKR1C1 ALCAM ALDOA ANAPC11 ANAPC5 ANK2 ANK3 ANP32A ANP32B ANP32E ANXA6 AP2M1 AP2S1 APLP1 APLP2 APMAP APRT ARF4 ARGLU1 ARID3A ARID4A ARL3 ARL4C ARL6IP1 ARL6IP5 ARPC1A ARPC2 ARPC5 ARPP21 ASIC1 ASIC4 ASMTL ASNS ATF4 ATOX1 ATP1B1 ATP1B3 ATP2B1 ATP2B4 ATP5F1A ATP5F1B ATP5F1C ATP5F1E ATP5IF1 ATP5MC1 ATP5MC2 ATP5MC3 ATP5ME ATP5MF ATP5MG ATP5MJ ATP5MK ATP5PB ATP5PD ATP5PF ATP5PO ATP6AP1 ATP6AP2 ATP6V0B ATP6V0D1 ATP6V0E2 ATP6V1F ATP6V1G1 ATP6V1G2 ATXN10 ATXN2 AURKAIP1 AUTS2 B2M B3GAT2 BAALC BAD BAG1 BAHCC1 BAIAP2 BANF1 BASP1 BAZ1A BAZ2B BBLN BCAP31 BCAT1 BCL7A BEX1 BEX2 BEX3 BICD1 BLCAP BLOC1S1 BLVRA BOLA3 BRK1 BSDC1 BSG BTBD17 BTF3 BTG3 BTN2A2 C12orf57 C12orf75 C12orf76 C14orf132 C1QBP C1orf122 C1orf21 C1orf53 C1orf54 CA11 CACNA1A CACNB3 CACYBP CADM1 CALD1 CALM1 CALM2 CALM3 CALR CALY CAMK2B CAMK2D CAMK2N1 CAND1 CANX CAP2 CAPN10 CAPNS1 CARD19 CASP3 CBLB CBLN1 CBX1 CBX3 CBX5 CCDC167 CCDC184 CCDC28B CCDC85B CCER2 CCNB1IP1 CCNI CCNY CCPG1 CCT2 CCT5 CCT7 CCT8 CD151 CD163L1 CD24 CD320 CD47 CD63 CDC42 CDC42EP3 CDK2AP2 CDK4 CDKN1C CDKN2D CDO1 CELF4 CENPF CENPW CEP85L CERT1 CFAP298 CFAP36 CFL1 CHCHD1 CHCHD2 CHD7 CHGB CHMP2A CHMP5 CHRNA1 CIAO2B CIRBP CISD1 CKB CKS1B CKS2 CLIC1 CLTA CMAS CMSS1 CMTM7 CNBP CNOT2 CNPY2 CNST CNTFR CNTN1 CNTN2 CNTNAP3B COA3 COMMD6 COPS3 COPS6 COPS9 CORO1C COX14 COX17 COX20 COX4I1 COX5A COX5B COX6A1 COX6B1 COX6C COX7A2 COX7A2L COX7B COX7C COX8A COXFA4 CPLX1 CPLX2 CPNE3 CRABP2 CRELD2 CRIP2 CSNK2B CSRP2 CST3 CSTB CTHRC1 CTSL CUTA CXXC4 CXXC5 CYB5A CYB5R3 CYCS DAD1 DAZAP2 DBI DBN1 DCC DCTN2 DCTN3 DCTPP1 DCX DCXR DDAH2 DDIT3 DDOST DDRGK1 DDT DDX1 DDX21 DDX24 DDX5 DEK DENR DGUOK DHCR24 DHCR7 DHPS DHRS7 DKC1 DMAC1 DNAJA1 DNAJB11 DNAJC12 DNAJC15 DNER DNM1 DOC2B DPY30 DPYSL2 DPYSL3 DRAXIN DSTN DSTYK DUOX1 DYNC1H1 DYNC1I2 DYNLL1 DYNLRB1 DYNLT1 DYNLT2B DYRK2 EBF1 EBF2 EBF3 EBP ECH1 ECHS1 EDF1 EEF1A1 EEF1B2 EEF2 EFNA3 EFNA5 EFNB2 EFNB3 EFR3B EGFL7 EID1 EIF2S2 EIF3D EIF3E EIF3F EIF3H EIF3J EIF3K EIF3L EIF3M EIF4A2 EIF4A3 EIF4EBP1 EIF5A ELAVL2 ELAVL3 ELAVL4 ELOB ELOC ELOVL4 EMC3 EMC4 EMC7 EMP2 EMP3 EMX2 ENC1 ENO1 ENO3 ENY2 EPB41 EPB41L3 EPHB2 EPHX1 EPRS1 EPS8L1 ERF ERH ERP29 ESD ETFB ETV1 EZR FABP3 FABP5 FAM107B FAM110A FAM131C FAM13A FAM171B FAM216A FAM229B FAM78B FAU FBRSL1 FBXO32 FDFT1 FDPS FEZ1 FIBP FIS1 FKBP1A FKBP1B FKBP2 FKBP3 FLOT1 FMC1 FNBP1L FNDC5 FRMD4B FSCN1 FTH1 FTL FXYD1 FXYD6 FXYD7 FZD1 G6PC3 G6PD GABARAPL1 GABARAPL2 GABBR2 GADD45A GADD45G GADD45GIP1 GAL GALNT2 GAP43 GAPDH GCSH GDAP1L1 GDF11 GET1 GGCT GGH GHITM GLCCI1 GLIPR2 GLRX GNAI2 GNAS GNG3 GNG4 GNG5 GNG8 GNL3 GPAA1 GPANK1 GPM6A GPM6B GPR153 GPR155 GPR162 GPRC5C GPRIN3 GPX1 GPX4 GRIA2 GRINA GRM4 GSE1 GSTM3 GSTP1 GTF2A2 GTF2H5 GTF3A GUK1 GYPC H2AC25 H2AC6 H2AZ1 H2BC21 H2BC5 H3-3A H3-3B H4C3 HACD3 HCFC1R1 HDAC2 HDDC2 HEBP2 HECTD4 HES6 HIKESHI HINT1 HINT2 HIP1 HLA-A HMGA1 HMGB1 HMGB2 HMGN2 HNRNPA1 HNRNPA2B1 HNRNPA3 HNRNPC HNRNPDL HNRNPU HOMER3 HPCA HRC HS3ST1 HSBP1 HSD11B1L HSD17B10 HSD17B11 HSP90AA1 HSP90AB1 HSP90B1 HSPA5 HSPA8 HSPB1 HSPD1 HSPE1 IARS1 ICA1 ID2 ID4 IDH2 IDI1 IER2 IFT25 IFT57 IGDCC3 IGFBP2 IGFBP5 ILF2 ILK IMMP1L IMPDH2 INAFM1 INHBE INSIG1 INSM1 IQCK IQSEC1 IRF2BP2 IRX2 ISCU ISOC2 ITGAE ITM2B ITM2C JPH4 JPT1 JUN JUND KCNIP2 KCTD17 KDELR1 KDM5A KIAA2013 KIF19 KIF1A KIF21A KIF5B KIF5C KLF7 KLHL35 KLHL9 KPNA2 KRTCAP2 LAGE3 LAMTOR2 LAMTOR4 LAMTOR5 LANCL2 LAPTM4A LAPTM4B LDHA LDHB LETMD1 LGALS3BP LGI4 LHX9 LIMA1 LINGO1 LLPH LMAN2 LMBR1L LMO4 LOXL1 LRRFIP1 LSM3 LSM4 LSM5 LSM6 LSM7 LUC7L3 LURAP1L LY6E LYAR MAB21L1 MAB21L2 MACROH2A1 MAGED2 MAGOHB MANF MAP1A MAP1B MAP1LC3B MAP2 MAP3K13 MAPRE2 MARCKSL1 MCRIP1 MCRS1 MCTS1 MDFI MDGA1 MDH1 MDH2 MDK MEAF6 MEF2C MEOX2 METAP2 METRN METTL26 MFAP2 MFAP4 MFNG MGST2 MGST3 MICOS10 MID1 MIEN1 MIF MLF2 MLLT11 MLXIP MMAB MMP24OS MORF4L1 MRPL14 MRPL20 MRPL27 MRPL3 MRPL33 MRPL41 MRPL42 MRPL51 MRPL52 MRPS21 MRPS6 MSRB2 MT1F MT1X MTHFD2 MTPN MTX2 MXRA7 MXRA8 MYCBP2 MYH9 MYL1 MYL12A MYL12B MYL6 MYL6B MYO10 MZT2A MZT2B NAA38 NACA NAP1L1 NAPA NASP NAV1 NAV2 NBDY NBEA NCAM1 NCOA1 NDFIP1 NDUFA1 NDUFA11 NDUFA12 NDUFA13 NDUFA2 NDUFA3 NDUFA5 NDUFA6 NDUFA7 NDUFA8 NDUFAB1 NDUFAF2 NDUFAF3 NDUFB1 NDUFB10 NDUFB11 NDUFB2 NDUFB3 NDUFB4 NDUFB6 NDUFB7 NDUFB8 NDUFB9 NDUFC1 NDUFC2 NDUFS2 NDUFS4 NDUFS5 NDUFS6 NDUFS7 NDUFS8 NDUFV1 NDUFV2 NECAB3 NECTIN2 NEDD1 NEDD8 NEFL NEFM NES NEUROD1 NEUROD4 NEUROG1 NFIB NFU1 NGFR NHLH1 NHLH2 NHP2 NICOL1 NINJ1 NKAIN1 NKAIN3 NKAIN4 NMB NME1 NME3 NME4 NOP10 NOP16 NOP53 NOS1AP NOVA1 NPM1 NPM3 NR2F1 NR3C1 NRDC NREP NRG1 NRIP1 NRN1 NRP2 NRXN1 NSDHL NSG1 NSG2 NTF3 NTMT1 NUCKS1 NUCLEOLIN NUDC NUDT14 NUDT16L1 NUTF2 NXN OAZ1 OCIAD1 OGFRL1 OLFM1 ONECUT2 OSBPL8 OST4 PA2G4 PABPC1 PABPC4 PAFAH1B3 PAICS PAPSS1 PARK7 PARM1 PATZ1 PBX1 PBX3 PCBP2 PCBP3 PCBP4 PCDH17 PCDH9 PCM1 PCMT1 PCP4 PCSK1N PDCD5 PDE9A PDHA1 PDHB PDIA3 PDIA6 PDLIM4 PDLIM7 PDRG1 PEBP1 PEG10 PELI2 PEPD PET100 PFDN1 PFDN2 PFDN4 PFDN5 PFDN6 PFN1 PGAM1 PGF PGK1 PGRMC1 PHB1 PHGDH PHLDA1 PHPT1 PIERCE2 PIN1 PKIG PKM PKP4 PLBD2 PLEKHA5 PLTP PMEL PMPCA PNISR PNN POLE4 POLR2F POLR2I POLR2J POLR2K POLR2L POLR3K POMP PON2 POU2F2 POU3F1 POU3F4 POU4F1 PPA1 PPDPF PPFIA2 PPHLN1 PPIA PPIB PPP1CA PPP1R14A PPP1R17 PPP1R1A PPP1R1C PPP1R27 PPP1R7 PPP4C PRDX1 PRDX2 PRDX4 PRDX5 PRELID1 PREX1 PRKCZ PRKG2 PRMT1 PRPH PRR13 PRR4 PRR5 PRXL2A PSAP PSENEN PSMA3 PSMA4 PSMA7 PSMB1 PSMB2 PSMB3 PSMB7 PSMC2 PSMC5 PSMD13 PSMD4 PSMD6 PSMD7 PSME2 PTGDS PTGES3 PTH2 PTMA PTMS PTPRD PTPRF PTPRG PTTG1 PUF60 PXMP2 PYCR1 QARS1 QPRT RAB13 RAB1A RAB26 RAB2A RAB31 RAB3A RAB7A RABAC1 RACK1 RAI14 RALGPS2 RAN RANBP1 RAPGEF1 RBFOX2 RBFOX3 RBM25 RBM3 RBMX RBP1 RBPJ RBX1 RCN1 RCN2 REC8 REEP1 REM2 RERE REXO2 RGMB RGS10 RGS16 RHBDL3 RHOC RIPOR2 RITA1 RMC1 RNASEH2C RND2 RND3 RNF213 RNF5 RNF7 RNH1 ROBO1 ROMO1 RPA3 RPL10 RPL10A RPL11 RPL12 RPL13 RPL13A RPL14 RPL15 RPL17 RPL18 RPL18A RPL19 RPL21 RPL22 RPL22L1 RPL23 RPL23A RPL24 RPL26 RPL27 RPL27A RPL28 RPL29 RPL3 RPL30 RPL31 RPL32 RPL34 RPL35 RPL35A RPL36 RPL36A RPL36AL RPL37 RPL37A RPL38 RPL39 RPL4 RPL41 RPL5 RPL6 RPL7 RPL7A RPL8 RPL9 RPLP0 RPLP1 RPLP2 RPN2 RPRM RPS10 RPS11 RPS12 RPS13 RPS14 RPS15 RPS15A RPS16 RPS17 RPS18 RPS19 RPS19BP1 RPS2 RPS20 RPS21 RPS23 RPS24 RPS25 RPS26 RPS27 RPS27A RPS28 RPS29 RPS3 RPS3A RPS4X RPS5 RPS6 RPS7 RPS8 RPS9 RPSA RRAGA RSF1 RTL8C RTN1 RTN3 RTN4 RTN4R RTRAF RUNX1T1 RYR2 S100A13 S100A6 SACS SAP18 SAT1 SAT2 SATB1 SCAF11 SCD SCD5 SCG2 SCG3 SCG5 SCHIP1 SCN3A SCN9A SCRN1 SDCBP SEC11A SEC11C SEC61B SEC61G SEC63 SELENOH SELENOK SELENOM SELENON SELENOS SELENOW SEM1 SEMA6A SEMA6D SEPTIN11 SEPTIN6 SEPTIN7 SERBP1 SERF2 SERPINF1 SERPING1 SERPINI1 SET SEZ6L SF3B2 SF3B5 SF3B6 SH3BGRL3 SH3PXD2A SHC1 SHD SHF SIX1 SIX3 SKA2 SKIDA1 SKP1 SLC16A1 SLC17A6 SLC25A3 SLC25A6 SLC5A3 SLC6A15 SLC75A1 SLCO3A1 SLF1 SLIRP SLK SLX9 SMAD9 SMARCA5 SMARCC2 SMARCD1 SMC4 SMDT1 SMIM10L1 SMIM18 SMIM29 SNAP25 SNCA SNCG SNN SNRNP70 SNRPB SNRPB2 SNRPD1 SNRPD2 SNRPE SNRPF SNRPG SNRPN SNTG1 SNU13 SOBP SOCS2 SOD1 SORBS2 SOX11 SOX4 SPARC SPATS2 SPATS2L SPCS1 SPCS2 SPON2 SQLE SRGAP1 SRGAP2B SRGAP3 SRI SRP14 SRRM2 SRRM4 SRSF2 SRSF3 SRSF7 SRSF9 SS18L2 SSB SSBP1 SSR4 SST SSTR2 ST18 ST3GAL2 ST3GAL5 STMN1 STMN2 STMN4 STMP1 STRAP STX1A SUB1 SUDS3 SUMO1 SUMO2 SUPT4H1 SVBP SVIP SYP SYT1 SYT11 SYT7 TACC2 TAFA5 TAGLN2 TAGLN3 TALDO1 TAOK3 TARS1 TBC1D16 TBCA TBCB TCEAL7 TCF12 TCF4 TCP1 TCP10L TDG TEAD2 TECR TERF2IP TFDP2 THOC7 THSD7A THSD7B TIMM10 TIMM13 TIMM17B TIMM8B TIMP2 TLCD3B TLE1 TLE4 TLE5 TM7SF2 TMA7 TMBIM6 TMED2 TMEM106C TMEM11 TMEM120B TMEM132A TMEM147 TMEM14A TMEM158 TMEM163 TMEM230 TMEM256 TMEM258 TMEM50A TMEM59 TMEM97 TMSB10 TMSB15A TMSB4X TMX2 TNC TNFRSF19 TNIK TNNC2 TNNI1 TOMM20 TP53I11 TP53INP2 TPD52 TPGS2 TPI1 TPM2 TPM3 TPM4 TPPP3 TPT1 TRAPPC1 TRAPPC6A TRIM9 TRIR TRMT112 TRMT9B TSC22D1 TSFM TSG101 TSPAN13 TSPAN18 TSPAN3 TTC14 TTC3 TTC9B TTLL7 TTYH2 TUBA1A TUBA1B TUBA4A TUBB TUBB2A TUBB2B TUBB3 TUBB4A TUBB4B TUFM TUSC3 TXN TXNDC17 TXNIP TXNL1 UBA52 UBC UBE2E3 UBE2L6 UBE2N UBE2S UBL5 UBXN1 UCHL1 UFD1 UQCC2 UQCC5 UQCC6 UQCR10 UQCR11 UQCRB UQCRC1 UQCRC2 UQCRH UQCRQ VAMP2 VAPA VASH2 VAT1 VAV2 VCAN VCL VDAC1 VDAC2 VDAC3 VEGFD VEZT VKORC1 VPS29 VSTM2A WBP11 WDFY2 WDR1 WDR83OS WFIKKN1 WLS WSB1 XBP1 XKR7 YAF2 YARS1 YBX1 YIF1A YIPF3 YWHAE YWHAQ YWHAZ ZBTB18 ZCRB1 ZEB1 ZEB2 ZFHX4 ZFR2 ZIC1 ZIC2 ZIC4 ZNF22 ZNF385A ZNF428 ZNF462 ZNF608 ZNF83 ZNHIT1 ZNHIT3 ZYX
Column: 41592_2023_2017_MOESM14_ESM.xlsx-Extended_Data_Fig_7d_LUHMES-geneID
Caption: **Source data**  Statistical source data

Genes (14): ARID1A BTLA CBLB CD5 CDKN1B DGKA DGKZ ELOB HAVCR2 LCP2 RASA2 SOCS1 TNFRSF9 VSIR
Column: 41592_2023_2017_MOESM6_ESM.xlsx-Fig4c-Perturbation
Caption: **Source data**  Statistical source data

Genes (8): ADNP ARID1B ASH1L CHD2 CHD8 PTEN RELN SETD5
Column: 41592_2023_2017_MOESM7_ESM.xlsx-5f-Perturbation
Caption: **Source data**  Statistical source data

Paper: PMC10630124 (part 2 of 2)
